Paper: PMC8713068
Gene lists read by software from the paper's tables and supplementary files (Rummagene). Names were converted to human gene symbols, whatever the organism studied; row order is not kept.

Column: Table_5.XLSX-BP_8hrs_-_ORA_T4Mt8_vs_NIt8-BP-Unnamed_6
Caption: At 24 h post-infection, Tha dataset maintains a similar number of DEGs (n = 9**5**)  Click here for additional data file
Genes (14): ACSBG1, CRYAB, FST, GLRA1, GRHL3, HAP1, LDLRAD4, PDPN, S1PR3, SECTM1, SFRP4, SPP1, TGFA, TMT1B

Column: Table_5.XLSX-MF_8hrs_-_ORA_T4Mt8_vs_NIt8-MF-Unnamed_6
Caption: At 24 h post-infection, Tha dataset maintains a similar number of DEGs (n = 9**5**)  Click here for additional data file
Genes (15): ACSBG1, CRYAB, FST, GLRA1, GRHL3, HAP1, HPCAL4, LDLRAD4, PDPN, S1PR3, SAMD11, SFRP4, SPP1, TGFA, TMT1B

Column: Table_5.XLSX-KEGG_8hrs_-_ORA_T4Mt8_vs_NIt8-k-Unnamed_6
Caption: At 24 h post-infection, Tha dataset maintains a similar number of DEGs (n = 9**5**)  Click here for additional data file
Genes (8): ACSBG1, CRYAB, FST, HAP1, S1PR3, SFRP4, SPP1, TGFA

Column: Table_3.XLSX-Sheet_1_-_Qiagen_QuantiTect_Pri-Qiagen_QuantiTect_Primer
Caption: DEG were selected from QuantiTect Primer Assay (Qiagen, Cat. No. 249900), and listed in **Supplementary Table 3**  Click here for additional data file
Genes (22): CCL2, CXCL10, DUSP5, DYNLL1, FOS, FOSB, GABRQ, GDF15, HSP90AA1, ICAM1, JUNB, NFKB1, NFKB2, NFKBIA, NR4A1, RELB, SLC3A2, SLC7A11, STAT3, TNFAIP3, VCAM1, WNT3A
